Paper: PMC9798726
Gene lists read by software from the paper's tables and supplementary files (Rummagene). Names were converted to human gene symbols, whatever the organism studied; row order is not kept.

Column: 40001_2022_924_MOESM4_ESM.docx-0-Genes
Caption: A total of 307 human ARGs (Additional file **4**)  Additional file 4: Table S1. Aging-related genes downloaded from the Human Aging Genomic Resources 3. Table S2. Differentially expressed genes between high-risk and low-risk group patients in TCGA
Genes (306): A2M ABL1 ADCY5 AGPAT2 AGTR1 AIFM1 AKT1 APEX1 APOC3 APOE APP APTX AR ARHGAP1 ATF2 ATM ATP5PO ATR BAK1 BAX BCL2 BDNF BLM BMAL1 BMI1 BRCA1 BRCA2 BSCL2 BUB1B BUB3 C1QA CACNA1A CAT CCN2 CCNA2 CDC42 CDK1 CDK7 CDKN1A CDKN2A CDKN2B CEBPA CEBPB CETP CHEK2 CISD2 CLOCK CLU CNR1 COQ7 CREB1 CREBBP CSNK1E CTF1 CTNNB1 DBN1 DDIT3 DGAT1 DLL3 E2F1 EEF1A1 EEF1E1 EEF2 EFEMP1 EGF EGFR EGR1 EIF5A2 ELN EMD EP300 EPOR EPS8 ERBB2 ERCC1 ERCC2 ERCC3 ERCC4 ERCC5 ERCC6 ERCC8 ESR1 FAS FEN1 FGF21 FGF23 FGFR1 FLT1 FOS FOXM1 FOXO1 FOXO3 FOXO4 GCLC GCLM GDF11 GH1 GHR GHRH GHRHR GPX1 GPX4 GRB2 GRN GSK3A GSK3B GSR GSS GSTA4 GSTP1 GTF2H2 H2AX HBP1 HDAC1 HDAC2 HDAC3 HELLS HESX1 HIC1 HIF1A HMGB1 HMGB2 HOXB7 HOXC4 HRAS HSF1 HSP90AA1 HSPA1A HSPA1B HSPA8 HSPA9 HSPD1 HTRA2 HTT IFNB1 IGF1 IGF1R IGF2 IGFBP2 IGFBP3 IKBKB IL2 IL2RG IL6 IL7 IL7R INS INSR IRS1 IRS2 JAK2 JUN JUND KCNA3 KL LEP LEPR LMNA LMNB1 LRP2 MAP3K5 MAPK14 MAPK3 MAPK8 MAPK9 MAPT MAX MDM2 MED1 MIF MLH1 MSRA MT-CO1 MT1E MTOR MXD1 MXI1 MYC NBN NCOR1 NCOR2 NFE2L1 NFE2L2 NFKB1 NFKB2 NFKBIA NGF NGFR NOG NR3C1 NRG1 NUDT1 PAPPA PARP1 PCK1 PCMT1 PCNA PDGFB PDGFRA PDGFRB PDPK1 PEX5 PIK3CA PIK3CB PIK3R1 PIN1 PLAU PLCG2 PMCH PML POLA1 POLB POLD1 POLG PON1 POU1F1 PPARA PPARG PPARGC1A PPM1D PPP1CA PRDX1 PRKCA PRKCD PRKDC PROP1 PSEN1 PTEN PTGS2 PTK2 PTK2B PTPN1 PTPN11 PYCR1 RAD51 RAD52 RAE1 RB1 RECQL4 RELA RET RGN RICTOR RPA1 S100B SDHC SERPINE1 SHC1 SIN3A SIRT1 SIRT3 SIRT6 SIRT7 SLC13A1 SNCG SOCS2 SOD1 SOD2 SP1 SPRTN SQSTM1 SST SSTR3 STAT3 STAT5A STAT5B STK11 STUB1 SUMO1 SUN1 TAF1 TBP TCF3 TERF1 TERF2 TERT TFAP2A TFDP1 TGFB1 TNF TOP1 TOP2A TOP2B TOP3B TP53 TP53BP1 TP63 TP73 TPP2 TRAP1 TRPV1 TXN UBB UBE2I UCHL1 UCP1 UCP2 UCP3 VCP VEGFA WRN XPA XRCC5 XRCC6 YWHAZ ZMPSTE24

Column: 40001_2022_924_MOESM4_ESM.docx-1-gene
Genes (162): ACKR1 ADH1B AGR2 AGR3 APOD BBOX1 BCL2A1 BIRC3 BMPR1B C16orf54 C1S C3 C7 CA12 CALML5 CCL18 CCL19 CCL21 CCL5 CCR7 CD19 CD1C CD2 CD247 CD27 CD3D CD3E CD48 CD5 CD52 CD7 CD79A CD79B CD8A CDH3 CHI3L1 CHRDL1 CLEC10A CLEC3A COL17A1 CORO1A CPB1 CRYAB CSF2RB CST7 CTSW CX3CL1 CXCL10 CXCL11 CXCL13 CXCL9 CXCR3 CYP2B6 CYTIP DNAJC12 DPT DSC3 DSG3 EEF1A2 ELF5 ESR1 FABP4 FABP7 FDCSP FMO2 FOXA1 FOXC1 FSIP1 G0S2 GABRP GATA3 GBP1 GBP5 GFRA1 GIMAP7 GLYATL2 GPR183 GSTP1 GZMA GZMB GZMH GZMK GZMM HAPLN3 HLA-DOB HLA-DQA1 HLA-DQB1 ID4 IDO1 IGLL5 IL2RG IL32 IL33 IL34 IL7R IRX1 ITM2A ITM2C KCNJ3 KIT KLK5 KLRB1 KRT14 KRT15 KRT16 KRT5 KRT6B KRT7 KRT81 LAMP3 LCK LGALS2 LTB LTF LYZ MAP4K1 MFAP4 MMP3 MMP7 MS4A1 MUCL1 MZB1 NCOR2 NGFR NKAIN1 NKG7 PADI2 PKP1 PLA2G2A PLA2G2D PPP1R14C PRF1 PROM1 PSAT1 PTGDS PTPRC PTX3 RARRES1 RUNX3 S100A8 S100A9 S100B S1PR4 SELL SERPINB5 SFRP1 SH2D1A SIT1 SLAMF6 SLAMF7 SLC34A2 SLC39A6 SLPI SOD3 SPOCK2 STAC2 SYNM TFF1 TNFRSF17 TRIM29 UBASH3A VGLL1

Column: 40001_2022_Article_924.nxml--Id
Caption: identify prognosis-related genes, of which 78 were closely related to prognosis (Fig. 3A, Table **2**)  The prognosis-related candidate genes via univariate Cox analysis in TCGAUBASH3ASLA2IL2RGLTBCD6CD247PRKCBZAP70TNFRSF13CSTAP1PRSS12FABP7IDO1IGHDGPR171S1PR4TNFRSF17CD3ENKG7IGLV1-44SPIBASCL1IGHG1GZMBCD40LGITKCD79AIGHV1-69GZMMTBX21LCKTRAV8-3SIT1PRF1CTSWIGKCLAMP3CD79BIGHMCXCL9SIRPGTIGITCD7IL7RSLAMF7PLA2G2DCLEC10ACD3GEOMESCD5CD19CD3DSEZ6S100BICAM3TRAV12-2ZBED2TRAT1CXCL1TESPA1IGLL5IGLV6-57PYHIN1CD27CXCR3CPLX2CD2CD96SLAMF6LGALS2GZMKPDCD1CCL19HLA-DOBSH2D1ACD38SLAMF1CCL5
Genes (69): ASCL1 CCL19 CCL5 CD19 CD2 CD247 CD27 CD38 CD3D CD3E CD3G CD40LG CD5 CD6 CD7 CD79A CD79B CD96 CLEC10A CPLX2 CTSW CXCL1 CXCL9 CXCR3 EOMES FABP7 GPR171 GZMB GZMK GZMM HLA-DOB ICAM3 IDO1 IGLL5 IL2RG IL7R ITK LAMP3 LCK LGALS2 LTB NKG7 PDCD1 PLA2G2D PRF1 PRKCB PRSS12 PYHIN1 S100B S1PR4 SEZ6 SH2D1A SIRPG SIT1 SLA2 SLAMF1 SLAMF6 SLAMF7 SPIB STAP1 TBX21 TESPA1 TIGIT TNFRSF13C TNFRSF17 TRAT1 UBASH3A ZAP70 ZBED2
